Paper: PMC4056452 (part 1 of 2)
Gene lists read by software from the paper's tables and supplementary files (Rummagene). Names were converted to human gene symbols, whatever the organism studied; row order is not kept.

Column: NIHMS573627-supplement-2.xlsx-ST4a-Supplementary_Table_4a_Sequence_mutations_Tier1_identified_for_40_non-hypermutator_WGS_cases
Caption: whole genome (WGS) (n= 42), whole exome (n= 80) or transcriptome sequencing (n= 75) (**Supplementary Tables 1-9**)
Genes (1432): HDAC2, ZC3H3, SZT2, ITGBL1, HDX, SPAG17, LDB3, RINT1, RAB36, KREMEN1, CHRNA1, LCA5, VPS39, CCS, ATPSCKMT, MUC15, BSCL2, CFAP20DC, PDK2, PBX1, SLITRK4, PIK3CA, SLC26A3, XCR1, LSP1, IGF2BP1, PRCP, CC2D1B, ANO7, CDYL2, FBXO2, CNOT1, WSCD2, KLK10, FCHSD2, SNX13, EVI2B, FBXW11, INCENP, NLRP8, HAPLN4, CRB3, ZNF37A, TRIM60, DSE, PKP3, IKZF2, GABRG1, AGO3, ABCA4, GRPR, ABCG1, PDE8A, NALCN, QRFP, MFHAS1, CACNA1C, ZNF19, STING1, BLOC1S3, NEB, MED15, DNAH14, MIA2, TBC1D8B, ADAM7, CAMKMT, MIDEAS, MGAT4A, QNG1, CACNG3, SPATA31E1, ZSWIM8, MRNIP, RLF, TTN, AQP12B, LAMP2, ULK4, PAPOLB, PTPRM, TMEM161B, ZNF277, PCDHB11, HDAC9, SELP, VCP, PRKD1, MRTFA, CERK, RAI14, SERPINB7, PXMP4, PDE1B, DYNC1LI2, MRPL24, PPP4R1, BDP1, KIAA1755, ADGRA2, OR11L1, PCDHAC2, KRT34, ATP11C, ANKS3, ESF1, PLCZ1, VANGL1, GDA, RAD18, PSMA8, SLC30A6, PISD, AKAP7, ZNF783, SLC4A10, SRRM2, SFMBT2, CD36, CEP19, MS4A6A, MYLK4, TIA1, ATP1A4, GYS2, ZSCAN5B, CACNA1I, ECHDC2, RPTOR, ACSBG1, KRT4, PDE6G, TENT5D, SALL4, YPEL2, ABCD2, BCOR, ADAM19, HLA-DQB1, TBX5, SYNPO2, WWC3, IVL, CCKBR, NOS1, CLEC4D, ARHGAP30, TCL1A, ADAMTS7, TFE3, SCNN1G, SPMIP7, CLCN4, PFKFB3, RASSF9, TGIF1, OR2Z1, DNAJC4, TARS2, STK32A, MAZ, LIMK2, PKHD1, PROSER2, MAGI3, DTHD1, UTP15, PEG10, TMEM63B, DNAJC24, TLL2, CAMK2B, PXDN, LIG1, SLC35F3, CLRN1, DCLK1, DVL3, PTPRK, FAM135B, PRAMEF10, MS4A7, SCN10A, TBC1D13, LRRTM1, MSR1, FGD4, RMI1, DENND1B, SMPD4, KIF27, MFSD6, FGF17, ADGRG4, DNAH11, MTX3, FRZB, U2AF2, PIGA, CYP4F2, C5, LMO7, SVEP1, MESD, HSD17B2, SLC16A2, PRIM2, POU3F2, CHD4, TOX3, SP1, ZMYM1, AOX1, SPRYD7, AAK1, ADH1B, DCX, DHX15, GSR, SRD5A2, TMCO4, JAZF1, JUP, ARHGAP39, PLA2R1, ELL3, ADRA1B, BTBD6, ZNF396, LSM14A, SHISAL1, ZNF70, THSD7B, ATP13A4, MX2, CA9, ZDBF2, GARNL3, POLD1, ATRX, CSAD, FAM47C, CD84, KLRB1, CDS1, GALNT17, TMEM259, DDR1, RSAD2, ASCC3, GOLGA6L1, RYR2, MIOX, RUVBL2, KCNJ3, CXCR4, LRP11, PPP1R16B, ST18, MYO1H, HDHD5, DNHD1, NRK, BBX, RALGAPB, NDFIP1, SLF1, GTF2IRD2B, RNF133, COPS9, HTR1D, PRRG3, ADCY1, VSTM2A, SEMA3C, PLAAT5, FAR1, CHD6, FBRSL1, MARK2, DNAH12, PCDHGB2, DPP9, ZNF623, PIGR, ZNF850, PPM1A, TANGO6, DIS3, DMD, SRPK1, ZNF714, REEP1, MIEF1, DGAT2L6, TTC21B, OR8J3, ZRANB2, RLIM, POT1, BACE1, RHNO1, DRD5, EPPK1, PDGFRA, ZNF829, PTER, KIF24, MICAL2, NECTIN3, SCN5A, BEND2, SLC9A1, NELL1, REPS1, CCL4, PDHA1, DUOXA1, ZNF735, UBN2, ANKRD55, SCN9A, SYNCRIP, TSN, WDR25, SETD5, SLC26A7, NEUROD1, NRSN1, GPC6, H3-3A, AFF4, NECTIN2, WWTR1, HSPB8, ME2, CALN1, YTHDC1, FBXO16, KCNMA1, RAD51AP1, ANO8, PTPRT, CCDC170, NIBAN1, FBXO43, HTR2B, CD74, PHLDA1, RNF144A, CIMAP1C, MYO15A, METAP1D, STAC2, APOL6, UNC80, GTF2F1, RPS6, NEIL3, KIF26B, C16orf86, EGFLAM, TOMM40L, DAPP1, PLXNA4, TEX38, ZNF875, LAMA3, ADAMTS2, CEACAM7, GEMIN5, IGF2, PRAMEF1, PLIN3, USP44, FOXO1, MAP6, GPSM2, CAB39L, LGALS3BP, WNK1, TMPO, C2CD2, VWA5B2, PLCH1, MYO1D, CNTNAP2, ZNF438, CAPNS1, H6PD, PCBP4, RELL2, ZNF169, ALPK1, COXFA4L2, CCND1, AURKB, TLE2, PTPN14, BRINP3, ZMYM6, NDC80, PRSS12, SPPL3, NRTN, GEM, CFAP69, IL1RAP, AKAP12, UBE2H, PGPEP1L, GNA11, C17orf100, CDH11, ZC3H12C, CPNE6, ANKRD50, ZNF462, SNX7, PABPC1, TBX18, TNR, ATP8A2, KCNC1, CELSR1, BRAF, TECRL, ANKRD28, ITGAM, COG1, UBXN11, ABCA10, HERC5, VTCN1, RNF216, HOXA11, HGF, SLC25A28, FOXH1, DNAH2, NFKBIZ, PREP, ITPR3, DYDC2, MRS2, THEMIS, PREX1, TSPAN8, GPR26, BTN3A1, SMARCA4, TAS1R3, SLC25A43, CDC7, LIF, ZC2HC1A, REM2, IL12RB2, NLRC3, ARL3, GRIA3, DISP2, FLVCR1, PTPN1, DLG3, PATZ1, BMF, EEF1D, EPHA7, GASK1A, OR2A2, ASCC2, MS4A3, AQP4, CARD14, PDE6B, VAMP4, ACSM2B, TRIM34, SETD7, PLPPR4, GRIA2, TAF1A, C3, ERC1, AADACL3, DGKE, GC, TRIM61, METTL14, GRHL1, GBF1, STAB2, ABHD4, RDX, KIAA1217, ANKRD42, IL22RA1, CYP4F12, FOXF1, BTBD3, DCHS2, ADAMTS4, JSRP1, CD6, SERPING1, KIAA1671, TCTA, KRTAP11-1, TAGLN, EXT2, BUB3, MXRA5, NUCB1, SYN2, CLN6, FBP2, MID2, GDF7, C3orf52, EIF5A2, SULT1C4, PCDHGA1, ENTPD7, OVGP1, SAMD8, LELP1, CRTC1, C9, NANOGNB, PCDH15, MLXIP, HCN1, ARHGEF10, MFSD1, RASGRP3, PSAP, SCEL, OAS3, TAB1, OR4A16, SDR16C5, EIF2B5, MVP, ZMAT5, SOX6, KCNU1, DBN1, NABP1, OTOGL, NLN, KIF16B, SLC3A1, FLCN, CFAP65, PCDH12, APBA1, PHLPP1, LDHC, ABCA2, OTUD5, BRWD1, CAND2, CYP26A1, BRIP1, MFN2, SOS1, EXOC2, ATP6V0D2, ZBTB24, TOP6BL, ZBTB11, BLNK, SRSF2, SHISAL2B, OBSCN, TNFSF12, ANKRD13C, CYP2S1, ZC2HC1B, SLC44A1, COL1A1, GPR85, MYH2, TGM4, SLC9A4, TMEM101, CACNB4, BIRC2, ZNF716, EDEM3, ZZEF1, CCT6B, MECP2, SATB1, KLHL13, MS4A15, CARD8, INO80, FYCO1, KLK6, METTL18, INO80D, DUSP6, CYP1A2, IFI44L, C2orf78, TRPC6, ZNF280B, GPR63, NCR3LG1, GPSM3, PIK3CB, FREM3, FCRL3, H3C2, GTF2H4, OR2G2, ARID1B, GRID2IP, NXPH4, CCDC34, IMPA1, EXTL1, GMNC, LHFPL5, FUS, TNS4, RIMS4, SERINC4, RIMS2, SULT1C2, CCT4, SLCO6A1, TCF7L2, LMAN1, BKGD, CARD18, DENND3, AGPAT3, POM121, BRD1, LYN, OPRD1, MRFAP1, TTLL6, ADM2, OR4C12, ZNF860, STOX1, TAS2R31, NUDT17, POLR3B, OR2B11, OGFOD3, SSC4D, SLC12A1, CAPZA1, SHROOM2, WDR72, NOD1, CEP89, BCL11A, RFPL2, RPUSD4, ZFP30, GJB7, LZTFL1, TLX3, ATP5F1B, KLHL1, DYTN, MORF4L2, ZC3H10, TNS3, PANK1, DNTT, CHST10, CREBBP, CYP7B1, TBC1D30, UGT2B11, AIFM2, MTERF4, RP1, GATAD2B, GLIS2, SCUBE3, CRACR2A, FBXL7, URGCP, TEP1, SBNO1, SLC6A15, SLC22A10, ATXN2, PF4, RASL10B, CD33, CHD8, AP3B1, TAP2, SLC2A13, PLOD3, PIK3R1, NLRP11, DERL1, KIAA1614, USP9X, VTN, OTUB2, CDKN1B, PTPRU, KDM5C, NCKAP1, SOCS4, CXCL11, KLHL18, PPM1F, DUSP3, CUBN, CASP10, NDST4, OTOR, UMOD, GABRA4, GBA3, ACO2, DIP2C, ADAMTS17, VPS13D, OR2T33, NPFFR2, CFAP92, KSR2, FGF9, DMBX1, MDFIC, IL10, CORO1C, GABRB2, TRANK1, NXPH3, TP63, SLC2A14, TAF3, OR10H4, APLF, NHSL2, CASS4, KBTBD3, SETD1B, PGBD5, FSIP2, PKP2, PLA2G4E, SNX29, HERC4, PCDHB2, EFR3A, TMEM215, PLEKHF1, NOP56, UQCRB, KLHDC9, METTL2B, OR4X1, HMGA2, TRPM7, KIF3C, CREB1, PLXNB1, EPHA5, LTBP2, TMEM170B, RIGI, WASF1, STEAP3, MAPRE1, FOXK1, MTCH1, COL15A1, APOOL, CCNB3, SACS, EFNB1, IMPG1, CHST2, CTCF, MFAP5, DCAF8L1, TMEM11, ZNF525, IDH1, SHPK, CDK18, CCNC, ZNF292, GABRA3, SCML1, IFI16, KIF15, TBK1, EXOC3, TDRD12, VTA1, MYH14, CTSD, U2SURP, PRAMEF2, C1orf94, CDC42EP3, DLX4, DOCK8, ZNHIT6, MESP2, ABCA13, ZNF780A, ABT1, MON2, LCN1, ENC1, MYO1E, HPSE2, PCDHA9, ELL2, ST8SIA3, FLYWCH1, MAST4, STT3A, EHMT1, SLC6A5, SLCO2B1, ITSN2, SETD2, ARHGAP26, GTF2H5, OLFML2A, CDK13, SACK1H, TEAD2, CSGALNACT1, FBXO10, DLGAP2, NEURL4, PRRG1, PDLIM2, IL1R1, CATSPERD, NKX3-1, PLEKHG4B, ZBED4, RXFP1, CROCC, PCDH19, COQ8B, USP36, GUCY2D, DPT, FMN2, KRT6A, GRM1, RBMX, MAP3K4, PLPPR5, ARHGEF25, TFIP11, LRRC2, KIAA0319, GRK5, DDX52, P2RX3, TMCC1, PLEKHA2, MAP1S, FLG2, DRD2, MYO5B, LMBR1L, ZNF610, CMYA5, ANKS1A, OR52A5, PURG, MUC16, MSX2, FBXO33, PMFBP1, NEIL2, DZIP3, ANKRD52, SLC2A4RG, ING5, PSG11, USP15, DNAH1, SLC6A13, KCTD9, KIAA1210, PTPRB, OR10C1, SLCO5A1, LIG3, MYOZ1, ATP13A1, CASP8AP2, TRIB2, PHACTR4, LAIR1, TELO2, FMO4, SACK1E, NRCAM, FGFR3, ZMAT3, CCR7, MAOA, PPM1D, SGCZ, AP3M2, SUMF2, DNAJC8, BARX1, ARHGEF3, CST9, TKFC, RAD50, YTHDC2, CYP4V2, ZNF618, SLC17A6, CD2BP2, PCSK1, SLC13A2, KIT, BMPR1A, TIGD4, COL18A1, ZNF648, GAB1, CEBPA, ZNF532, ACSM6, GABRB3, LACTB2, MAF, CDKN2C, DZANK1, ESR1, MELK, POLA1, SLC22A15, VWF, CCDC141, PPP1R14B, ANKRD11, ALG10, ZNF777, SPAM1, ANKRD26, MMP1, PLD6, MED25, HMBOX1, RAPGEF2, METTL3, RNMT, KCNC4, ST8SIA4, HECTD4, ELAC1, BRICD5, WIPI2, PATL2, PDS5A, NR6A1, SDK2, FTSJ3, CALD1, MYOCD, OR6C76, SIRT2, CLYBL, CCDC17, LRTM3, ABCC3, HMGXB3, ANO2, ZNF808, DNAH8, FNDC3B, TIGD7, MEOX1, ATAD2B, DDIT4L, PUM3, TRMT9B, NCOR1, MTTP, UGT2B10, GPR171, STMN4, IRGQ, ATP13A3, NF1, DNAJC5, CYP20A1, SLCO1B3-SLCO1B7, EPHB3, FSD1L, RIC3, SH2B3, HELZ, LRRC4C, TIGAR, KCTD20, RPS6KA3, MKI67, IRAG1, EIF3A, MYLK3, URI1, PGPEP1, MYD88, FGD5, MTO1, BBS10, MYO1A, F2RL3, COL22A1, TP53INP1, KRAS, TP53, OR8S1, ENAH, IRF3, ARHGEF9, THBS1, COA8, KMO, ST7, THAP5, MYO1G, DDX46, TPO, NCCRP1, EIF2B1, TNPO1, DOK5, LIPA, CABLES2, USP6, PTPN11, RBMXL3, SPATA6, RIOK2, FPR2, PBX4, APOB, KATNIP, PPFIA2, CFAP263, CEP162, EMP3, PURB, DPYD, POPDC2, KCNH7, GADL1, PRDX6, ZC3H12A, MORC4, VAV1, COL14A1, PRDM16, IQUB, LYST, GSTK1, HEMK1, FAF2, FAM110D, LRTOMT, HAX1, MEGF11, TECPR2, LARGE1, OPRK1, CYTH4, PHF2, FBN1, FLT1, LMTK2, ASPH, SEC16A, CFAP47, LRRIQ3, CCBE1, SALL2, TNXB, OCRL, DOCK1, STUM, GPX3, ZNF418, MFAP3, MFGE8, ADCY8, S100A16, TYRO3, CNBP, ASAP3, TLCD4, ZNF77, NFKBIA, KRT79, MAGEC1, EBP, NFATC1, RCOR3, NKG7, COL6A5, AK9, OR3A3, PREPL, OR2V2, PLXNA2, WNT5B, ADAMTS3, CIRBP, KRT72, PRLR, GRIN3B, SPEN, EPHA3, ASXL1, RAB3D, DSG1, VAT1L, PRKDC, SMG7, CDC27, PRR5, SPHKAP, EP300, KPNA7, SOX13, KLHL31, L3MBTL4, MUC17, NTRK2, CENPF, PERM1, QKI, TBC1D22B, NAGS, MS4A4A, CERKL, DMBT1, EEIG2, CSH1, KCTD11, MMP12, TNKS2, IGSF9, RAG1, ADAM12, GALNT8, TBC1D1, RCC1L, SPG7, KLHDC10, MAPT, OR13C5, CNPY4, CD86, ACVR1, QTRT1, SERPINB11, KMT2A, PRR23B, CCDC106, H2AC13, ABCG8, OR8K5, SLC6A14, CC2D1A, FSCN3, KIF2B, DAB2, NXT2, GRM2, MRGPRX1, CTSG, SLC19A3, OR51L1, SETMAR, ANP32E, CCDC184, DPP4, REPS2, ZNF611, TCF7L1, B3GNT3, GBP4, DVL2, LINGO2, FRY, PYROXD2, RAX, ZXDB, DHTKD1, C3AR1, ATM, KRTAP26-1, PLAC8, PCNX1, POLRMT, PCF11, CISH, ZBTB21, TECR, PKD1L2, PAIP1, TBC1D32, EML2, CCDC86, DNAAF8, ATP6V1C1, ELMOD2, MICAL3, HMGCS2, NFAM1, SMIM14, LMOD2, CHMP2A, PRPSAP1, THAP6, SCYL3, ZNF629, CXCR5, RCAN2, SLC26A11, SH3BP5, PTPRZ1, SQOR, KRT10, BCORL1, MRGPRE, AIM2, RBL1, TESMIN, LLGL2, BICD1, PCDHA6, HRNR, PELI2, UNC13A, DCAF12L1, ZFAND2B, RBX1, IGFL4, FLRT1, SELL, KIF13A, TAT, ALKAL1, CNTNAP4, POM121L12, EGR3, THADA, PRM2, HMGN1, MYLIP, BHMT2, IGFALS, RCOR1, CAPN12, ADPRS, POSTN, OPRM1, ZNF320, OR2M3, GBX2, RPS13, CLDND1, INTS2, VCAN, ZNF22, IRF5, MATR3, TSC22D4, HNF1A, MAP3K1, C7orf57, LIFR, PTAR1, CNP, CFAP300, PDLIM5, SEPTIN6, RASD2, MEF2D, SYNRG, CCDC197, ARFGEF2, ARMC5, ANKIB1, ENAM, PKN2, MTUS2, MED12, FHIP2A, EPB41L2, TIMD4, ANO3, SLC22A23, GFRA1, CRHR2, SPATA31G1, AKAP8, TTLL7, DHCR7, NWD1, ATP10A, SEC23B, PRICKLE2, EIF4B, FRMPD4, KTN1, MAP2, AMER1, OR5D13, TBXT, MEGF6, ZBTB46, HBE1, NKD2, XDH, SAAL1, INPP5F, MSN, CDC42EP2, PURA, ADAMTS13, CD19, ABCE1, PRPH2, RASGRF2, USP12, GEMIN4, STS, HGD, LIPH, GALNTL6, GFPT1, ITPRIP, NMBR, CCN4, KDM3A, BMP3, PHF21A, UHRF1, MCM2, SLC16A4, PSD2, PCDH10, JDP2, GPR108, SIRT7, KRT17, VDR, MACF1, NCAM1, FASTKD4, COL19A1, GGN, C2orf69, AMACR, F10, ZNF572, CLASP1, DCP2, APC2, TMEM198, PDXP, ZNF761, SEPTIN14, NPRL3, CUL4B, CERS6, MLST8, ZNF107, B4GALT6, MCM9, MAGEA11, COX19, GGA3, CTSW, ZNF275, ARF4, IGSF21, LAPTM5, SHISA6, PSG6, RRM1, C1orf141, ADAMTS18, CTAGE1, KDR, ANKRD27, RNASE13, STN1, RTL6, FRAS1, GART, PECR, UTRN, NCOA2, ASB13, MCFD2, SI, RUBCNL, ZIC5, CSNK1G2, IFIH1, DROSHA, FGF5, TUBD1, SLC8A1, CENPM, ICE1, B4GALNT2

Column: NIHMS573627-supplement-2.xlsx-ST5-Supplementary_Table_5_Sequence_mutations_including_both_SNVs_and_indels_identified_for_non-hypermutator_WES_tumors
Caption: whole genome (WGS) (n= 42), whole exome (n= 80) or transcriptome sequencing (n= 75) (**Supplementary Tables 1-9**)
Genes (2054): JAKMIP1, ZBTB21, DAG1, RAB8A, KIF9, CIBAR1, CYP2C18, KIAA1328, AMPD1, BTN3A1, ADRA1B, SYT10, GMDS, MORC1, DYSF, THAP4, SLC27A1, VPS29, GNA14, EMILIN2, ATP11A, DRP2, ZNF831, HRNR, SOCS1, SLC9C2, CGGBP1, SH3GLB2, IFT122, VIL1, SPMIP7, LGI3, UBE2W, FAN1, CCDC85C, SLFN12L, TENT2, POTEM, TAF4B, FCAMR, ZNG1B, CAMK2D, B3GALNT1, HMGB1, EPHA10, SNAP25, KCNG4, CACNA1H, MARVELD2, ULK2, YWHAQ, SYNGAP1, TOX, MSH6, TM6SF1, VXN, GIGYF1, SFSWAP, OSGIN2, RRP9, ADD2, NUP188, ATP1A4, RAB3D, ATM, RPL32, ETNK1, HIPK2, HAUS8, OR5AC2, UCN2, ATP6V1G1, DDI1, ACADM, ADGRF1, AKAP8, MPDZ, GNAT3, KIAA1958, SPDL1, PRKAG3, FLNA, KLHL8, SNCB, PER3, GPR179, PIGB, SMURF1, MTX2, CBX5, LDOC1, GIPC3, NSD3, WIPI2, PHF2, CD177, TRAPPC13, MUSK, GUCY1A1, OLFM3, TPRG1L, C10orf62, ESYT1, GALR2, EDEM2, NHSL3, DLGAP1, RBM19, CDX4, HINFP, SCARF1, ECPAS, GPBAR1, LPL, MEGF11, FAM3A, FNDC8, PKNOX1, ITGAX, CDKL2, WNK3, ZNF155, TRIM9, DNAH9, CLDN9, LYST, ZNF281, ACP2, CDCA7L, TCTA, CDC27, USP15, ZBTB4, MYLK, MTMR7, NETO1, MCM5, CRTAC1, CRB1, DENND4B, IQCJ-SCHIP1, SPMIP4, NAGA, EHD4, PKD1, MCM3AP, NBEAL2, PKHD1L1, FAM199X, NXN, LAMB2, SNAPC4, ADAM7, ELAVL3, GNB1, PPP1R14A, SOCS6, RYR1, RAD23A, ZBTB38, HS6ST2, ZNF718, SATL1, IL12RB1, CRISP1, RASGRF2, SETX, EVI5, IL2RG, POLR2L, FLT4, RTL6, VTI1A, BAZ2B, ZBTB2, MAX, FTMT, FCGBP, SCN1A, TPRG1, NLRC3, RIMS2, TUBE1, ZNF195, SLC7A4, SLC39A13, TBX1, PDE3A, LRRFIP1, SNX1, CD59, FYRD1, PDS5A, OR5T3, ARSH, RARG, OR8J1, IL12B, PALMD, RBP4, CSF1, GPR180, OSBPL11, AMOTL1, CAMK2G, FGA, ZNF629, ARHGAP36, ARSB, IDH2, OR6K3, BTRC, FAM50A, OTUD7B, AFAP1, SLC7A2, DIP2A, BRD4, TMEM132A, ENPP2, NGLY1, RSAD1, ARHGAP28, CSPG5, ERBB4, SULT1E1, PCGF5, PSG6, TP53, SPR, HSPA5, BOD1L1, PCDHB13, THSD7A, FBXO45, NF1, FOXI2, CCDC68, PLEKHG7, CLEC10A, JPH2, ZNF492, ZSWIM6, KEAP1, GGA3, HDAC11, MYO5C, GNL3L, USF3, RS1, ATP13A5, CTTNBP2NL, FOXD4L1, RBBP8, GASK1A, TMEM131, SHOC1, CD163, PLGRKT, KATNIP, HMG20A, SLMAP, DTX4, HERPUD2, HCN1, OTULIN, LRP3, AHCY, DNAI3, DDR1, COL1A2, NLRP11, ESYT2, YES1, TEX11, SHROOM4, NEK7, TFE3, TARS1, ZNF517, DSCAM, DOT1L, TNIP2, GSDME, SNCAIP, CHD7, MUC20, UNC80, REDIC1, GPC1, SMG6, GALNT18, AMPD3, GDAP1L1, LRP1, NDUFB4, IFT140, PARM1, NLRP4, JCAD, VGLL3, MTMR3, RAP1GAP2, ZNF573, BTBD2, HLA-DOA, IL11, SEMA4F, SLC27A6, PCDHGB6, OR2L13, XKR7, FAM217B, OR13C5, FOXN1, FCHO1, SLC6A2, COG3, AQP4, CCNE1, MXRA5, SPOCK3, CWC22, OR52N5, KIR3DL2, RERG, MCRS1, MRPS5, TANGO6, SLC31A2, TMEM245, PSMA4, DYNLT4, N4BP1, ADGRE1, CYP2C9, MYBBP1A, ATG7, GRIA1, CECR2, ADAMTS19, MAU2, CYP11B1, COL18A1, MDFIC, MICB, RUSC1, PKN1, HEXIM1, RGS11, BTBD8, EIF4E, NEURL1B, PRKDC, MYO1B, DOP1A, H6PD, HMGA1, NAV3, GCNT1, LRRK1, FAM171A1, GRIN3A, LYSMD4, ZNF341, HMCN1, SAMSN1, KEL, DNAH11, WNT9A, KDM5A, SNCA, SLC1A7, NCOA2, STK11, ZNF20, CSNK1E, GJB3, PCDH11X, SLIT1, EMP1, FBXL20, HOMER3, SGSH, PNPLA6, AP4E1, ALG3, VPS52, NUP107, VAT1L, CIMAP2, FEZF1, MED23, MAGEA11, CLDN12, RPL24, KDM3B, PFKFB3, FECH, ZNF25, ZNF507, PIGM, AGPAT3, SLC37A3, MRS2, CRYBG2, FBXL18, CWH43, FBN1, PLEKHM1, RTP3, CDC73, HORMAD1, FRG1, VIM, BCLAF1, KRT13, CHD5, CLIC5, ACVR1, SAMD4B, GRPR, ADGRL4, PLXNA2, GABBR1, ARFGEF3, RORC, ZNF135, FOXN3, ABCA8, AMELX, NSFL1C, DMD, LAMA1, ATXN1L, FXYD4, RELCH, CYFIP2, PRH2, RFESD, FLT1, IGLL5, FRMD7, DGAT2L6, FOXJ2, FHOD1, CMSS1, SLFN13, INTS1, CXCR1, XAF1, STAB2, SLC4A10, SLCO2B1, MED1, VMA21, SEMG2, COG6, ALPK3, HKDC1, RBM20, PKHD1, TCIRG1, TNS2, CNNM2, RAC1, MATN1, PHIP, ZNRF4, NPRL3, IARS1, OLIG2, ZEB2, ATP2B1, NSMAF, PEX14, HDAC4, SLCO4A1, NBEA, FAM222A, PLEKHA6, ITIH2, NECAP2, USP9X, MYH9, GADD45GIP1, FRAT1, LRRTM3, ARHGEF39, PIN4, OPRL1, PPL, ABHD4, RHOJ, CCDC191, GLB1L, ZNF607, ZNRF3, PAFAH1B1, FBH1, FLI1, TCEAL9, GPN2, RAB11FIP1, VAV1, PTPRT, KIFAP3, MYF5, TAF4, SLC38A9, TSC1, SLC32A1, CD300A, DHRS3, OR52R1, SLC4A3, GNAT1, NDUFB5, ZNF534, LARP4B, POMT2, LILRB1, TP53TG5, USP28, IDH1, PLP2, SORL1, TACR1, ANXA6, SVIL, NECTIN1, CLTC, IKZF4, ITGA3, PARVA, TLR7, HPSE, BPTF, MEN1, SCAF1, LPAR2, DUOX2, SLC71A2, VASP, MOB1B, EYS, TMOD3, ACOT12, YIPF5, DLG4, SYNCRIP, PDE4C, ZNF469, MMP15, LIG4, MLXIPL, NODAL, ATL2, SERPINB12, KRT16, CBX4, CFAP90, MTMR6, ARHGEF33, RNF152, METTL13, BPIFC, ATOSA, NUP210L, ZNF541, ZIK1, SLC47A1, ME2, FAM111A, A1BG, OR5K2, AUTS2, UGGT1, WDFY2, NCOA6, EHD2, AHNAK, MED12, CEP43, MTHFR, AP2B1, NLRC5, ENTR1, TAAR2, UBE2L6, MGA, FBP1, CAMK4, MCTS1, SPRY1, FAM120A, CHRNB3, LMO7, KCND1, IRX3, FOXA3, ADRB2, GPR39, TMEM64, PIWIL3, SART3, CBL, B3GNT2, FXYD3, FGD5, CACNB1, PRAMEF8, MOB4, SUDS3, P2RX5, RIMS4, SNTG2, PCBP3, ZNF766, RGSL1, TMEM196, APLN, SPTLC3, DBF4B, CELSR2, KIAA1191, SECTM1, NBEAL1, SULT1C4, FXYD7, PTGDR2, ASTN1, RBM34, TNXB, ABHD14A, LIMCH1, IFT38, LRTM3, SLC16A12, DCBLD2, ARHGAP24, PHYKPL, PPP1R2C, TRIM32, NUP88, WSCD2, TLE4, ZIC3, ANO1, TRPM3, MINDY3, CKAP4, SDC1, MFAP3L, PPIL6, AHNAK2, OTOP3, METTL14, ARL5C, LIG3, ZFP92, MYLK2, TMEM87A, PLXNB1, PRRC2B, ACTL8, OR2A14, PTCD1, SMPD1, ZC3H12B, TIGAR, PTPN14, MS4A8, EIF4B, MACIR, MTR, TMX3, BLTP1, TCFL5, ASPHD1, MBP, TTC14, ELMO3, DNAH14, CCM2, BACH1, PNMA8B, FLRT2, AOX1, POM121L2, TCAIM, ZNF737, CHFR, NLRC4, SCN5A, BCL2L11, FCGR1A, MGAT4B, HTR4, TRIM48, PLAU, ERN2, ZFPM2, CFAP61, MST1, MARCHF9, OR13C8, NLRP8, TRPV4, KIF1A, BEST3, ANKMY1, FAM222B, WIPF1, YTHDC2, MTFR1, PUM2, KIT, WNT1, CRCP, SELENBP1, DEPDC5, PRICKLE2, DPP9, FSTL5, TUT4, VEGFD, MINDY4, NRG3, SCLY, PEX16, CCND2, PNMA3, TEC, SLC16A9, MYLIP, ROR1, LDLRAD4, TULP3, QRICH2, PDE4D, EPCAM, BRF1, TRPV6, DNAJC10, C12orf60, TMEM79, XIAP, ZBTB33, RAB6A, BMX, SHTN1, SLC51B, DUOX1, TTLL11, YJEFN3, PIK3CD, ZNF763, IFNW1, SGK3, TPSG1, MTDH, LAMA3, OPCML, C9orf57, DNM1L, LGR6, CD40LG, LRP1B, GRIK1, S1PR1, MAGEE1, SMC5, USP24, NFX1, FNDC1, FBXO43, SPAG17, TRIML1, ACVR1B, HAUS6, BCO1, PPP1R9A, ZBTB8B, COL5A1, INF2, BAIAP2L1, PTEN, TMEM242, BPIFB1, OR4A16, HELT, TLX2, SKIDA1, NXF2, TMSB15A, RNF185, BEND2, FLG, IPO13, EPAS1, PGBDF, CD22, FAM193B, ACVR1C, LAMA5, TTC17, DSC3, ZSCAN18, MIEF2, OR2G2, PRKCSH, C10orf90, DNMBP, RASGRP3, MAP1B, RPRD2, MMP27, PTPRF, TTC7B, ABCA5, TRAF2, CHRNB2, TNPO2, SSX5, WDR5, SETD1A, NUDT10, SLC8A3, DCHS1, MTMR14, NELFB, VAX1, PPFIBP2, PDIA3, RAB36, FANCM, TEX44, IL7R, ZNF43, OR2A25, L1CAM, SLC14A1, ELF4, GFOD2, C1QTNF7, LRRC34, CD5, ZNF800, SEC22A, LGSN, OR12D3, MVB12B, SLC45A4, HIF1AN, MIDEAS, ZNF234, CCNB3, CD2BP2, GATA6, NR5A1, DCTN1, ITK, CREBBP, EIF5, SSR1, TMEM209, KCMF1, OR5M10, HEPH, DNAJC13, SLC7A10, C5AR2, AGRN, NRK, XYLT1, XPO7, ARID4B, RNF40, SPG7, UQCRH, SOX11, ECE2, EDA2R, MAGEL2, NCOA1, GALNT2, SMARCD2, GFI1, SH3RF1, ARL2, ZNF257, EBF3, GJB4, ENDOU, CORIN, SRPX, ATP2C1, TCF23, GCC2, TACC2, CLK2, PLA2G6, CUL3, ACO1, PBXIP1, SCD, GRN, KIF15, PDE11A, LYG2, GOLGA4, MYH8, AQR, EPG5, KIF6, KCNQ5, DOCK6, CR2, PHACTR2, HROB, PTBP1, DDX10, MRPL55, IGHMBP2, CCBE1, IL4I1, USP50, TMEM184C, DNAH8, SLC22A9, AP1G2, CEP19, ELAVL2, DLG3, TMEM161A, NPNT, UNC5C, SLC4A5, PARP12, HRH2, ATP6AP2, TMEM181, CADPS2, SERPINF2, GEM, H4C9, USP25, APOC1, ANKRD23, ZNF496, SLC35F6, PCDHGA1, FAM186A, SLC66A3, TBX5, NDC1, TMEM39A, PDGFRA, SLC9A8, HS3ST4, ABCC5, NPHP3, PPOX, TMEM126B, CAMK2N2, ZNF318, CCDC81, FHDC1, RFX4, DRD5, UBE3C, ULK4, CXCL12, KIF1B, CALU, NCKAP5L, CHRNE, TRAPPC9, ALG2, ADGRL3, DYNC1H1, EPPK1, DDX46, F8, ARSD, PRODH, PTPN11, SSH1, RGL2, BRAF, PHKA1, CAVIN1, CSRNP2, KCTD3, SLITRK2, XIRP1, BHLHE22, FAM89B, RPS27, TOX2, BEND5, BPNT2, MAP4, SLC26A11, NCKAP5, FRZB, PTGES2, FGF5, BCAN, SLC1A5, CACUL1, LRP4, FOXA1, ARHGAP32, CTRC, ZNF182, DMAP1, FBXO4, FGFR1, CCDC160, SIGLEC8, CIPC, PPM1D, CDCA2, TTC21B, PDXK, THAP9, ZNF485, NOS3, GPC4, PTCH1, YPEL2, KIF20A, GTF2H4, PHF14, LMLN, SERPINB13, ZNF266, RBMX2, ULK1, CACNA1D, POU4F3, ZNF354C, SYT14, DDI2, OR2A5, IBSP, SEMA6C, PDCL, SLC46A2, MC5R, DNAJC5, EEF2, GPR26, MT1F, SYVN1, ZSWIM2, PRKCA, MAP4K4, HIPK1, TPD52L3, ZNF184, ZC2HC1C, NPFFR2, MYH15, EXOSC10, HTT, DEPDC1B, ARHGAP18, GABRA4, ARSL, ANK1, DNAJC15, CCKAR, IL5, SDR16C5, CABIN1, FGFR4, ANO4, MYADM, GJA8, PTPN5, LRP10, PROX1, SF3A2, RAG2, ERI1, SUN2, SLC4A7, PEX11G, ACTB, MUC16, TTC39A, OR4D6, CYP4F2, KRT26, AKAP13, ANK2, HOXD1, RAVER1, ZFYVE27, MATCAP1, TANC2, CNTN2, PPP1R15B, ZNF799, AP3D1, GAB2, SLC35E2B, FAM151A, ADAMTSL1, PDZD2, KCNAB1, SSC5D, TASOR2, NRXN1, ARSJ, HUWE1, SCN7A, UROC1, MKI67, LRFN5, NPHP4, PTAFR, TMEM67, SV2A, DARS1, RRH, UHRF1, TSPAN9, SPOPL, RRP12, IRGQ, SECISBP2, NRAS, NELFCD, ZNF554, ELMOD1, NUP155, ACAD11, IFIT3, GPR63, MTRR, NACA, CSTF2T, PRELID1, IRGC, DNAH17, CFAP100, MXI1, MYBPC3, FAAP20, FES, STC1, ARHGEF1, POU2F2, GIMAP6, PPP2R5A, TBL3, EPC2, ANKRD50, TCEA2, TMEM109, TGIF2LX, SLC2A10, TRIO, ZMYM3, ASH1L, STAMBPL1, MSL3, ADCY1, SLC35C1, ARHGAP30, KLF9, TRAPPC6B, BANK1, CD36, AREL1, HSDL1, DMBT1, CEP83, NFYA, THBS2, IGDCC3, IFT80, IKBKB, NPC1L1, MTBP, DOC2B, UGT1A8, PNPLA7, TXNDC12, GJA4, AFAP1L2, CCNT2, SEPTIN6, STMN4, CCDC9B, HOOK1, SYDE1, ATN1, PSEN1, TRIM42, KLF4, RHOA, MDM2, DYRK1A, HOXA13, AMER1, FAM184A, CHKA, H3C2, SAXO1, GFUS, STOML2, SMCHD1, HEATR9, SNAI1, EDC4, OTUD6A, SIPA1, ATP11C, EPN1, KNL1, TSPAN8, RAD51D, KDM2A, PIM2, PPEF2, NIT1, COL4A4, NOL6, ABHD16A, PASD1, CELSR1, TTN, NIPSNAP2, IL36G, CDC20B, MAN2A2, MSL2, ABLIM3, MMD, ZNF527, RXFP2, TADA1, SH2B3, TAPBP, PLOD3, PHOX2B, DENND6A, NSF, DLGAP2, LNX2, ITPR2, MTCH2, SORCS2, ASAP2, PIAS2, ADGRG4, CHD4, EHD1, OPHN1, TMPPE, NFE2L3, MYH2, ZNF429, PADI3, C11orf24, AP4S1, OSBPL7, FKBP10, DMXL1, LRRC15, CXorf66, PRR23A, KRT18, DDX27, CYP2S1, PARP10, IL12RB2, DNHD1, LYN, PROKR2, GK, SECISBP2L, MTSS2, ATP8B4, LRG1, EOLA2, POLR3A, DCD, TBC1D12, CMYA5, PCDHAC2, PI15, WASHC3, ERBIN, SNX9, POGLUT3, TMEM17, CTSA, PXN, CNTNAP5, ZBTB44, CIMAP1A, FUBP3, AGXT2, PRKCZ, SMG1, AADACL3, SEPTIN3, ZNF583, TRDMT1, PPFIA4, RNF144B, PLK3, BDKRB1, DHCR24, TEAD2, SNTB1, KCNU1, DHX40, PCDHGB2, MARK2, FUCA1, CDH23, MET, BCL7B, TMEM132E, CFAP126, TAS2R10, PAXIP1, TSPAN10, ZC3H7B, CASD1, SMYD1, GABBR2, PLCG2, CHRDL1, AP3M1, IFIT1, ZNF578, RND3, FCRL2, HIVEP3, SETDB2, PCDH1, USP46, IRAG1, DNASE1L1, NFXL1, SHC1, MRC2, ENTPD6, KLK7, IFI27, PIK3CA, MARCHF1, BCOR, BCL2L15, ALMS1, ITIH3, PHACTR1, SPINK5, TAP2, MTCL1, DNAL1, EIF3A, MGRN1, TNIK, COX18, HPS4, GSN, CR1, SNRNP40, PRRT3, SIK1, OR6M1, HSD3B7, MYH7, ZNF446, INCENP, SLC37A1, ATP13A2, DLG1, UBXN6, TPTE, LAT, ORMDL1, VRK2, CBY1, RGPD3, SCYL3, NEMP1, CCDC136, H3-3A, THEM4, NIBAN2, WDR87, INPP5D, BASP1, KCNQ3, COP1, ABCC8, ATRX, GK3, DKK2, RIMBP2, SMARCA4, TBC1D1, PTPRG, HSD17B8, KRI1, CASK, ANKRD13B, SMARCB1, ARB2A, TLK2, PRDM9, DHX16, BPIFB4, OR7D2, PEAR1, SYNE2, HACL1, CFAP77, MYO15A, NOTCH4, GPRIN2, SENP8, CRACR2A, ZNF382, HERC1, AMPD2, TMEM154, IL27RA, NEUROD6, NOS1, PMM2, PARP2, FAM221B, UGT2A3, TLR4, DBT, UBE2Z, ZNF521, IL17RD, TCHHL1, CALCR, TRIM7, DCAF11, PAPSS1, KLF6, FGGY, TGIF2LY, LMTK2, APAF1, CPSF6, PKD2L2, ZNF652, ABCA13, PRKAR1A, CFAP47, TOP3A, ZNF569, UBR5, PXDN, HNRNPA2B1, WDFY4, RIPOR1, PDCD1LG2, OLFML2A, ICAM1, PTPRD, ZCCHC4, CWC27, BAG6, ZBTB18, ZSCAN25, ANKRD30BL, POP7, ZNF275, TNKS2, GLDC, SGSM3, TMSB15B, MPI, BCORL1, BAAT, AASS, PRMT2IP, ZNF324, ARHGEF3, MTURN, YBX2, AVPR2, SH2B1, CRIM1, IRX1, PITPNM2, LGALS3BP, KCNA6, IL15RA, WDR11, PLOD2, RSAD2, PPP1R12C, ZNF557, ARF4, OR10AG1, ARFGEF1, TTF1, SVEP1, LOXHD1, FBN2, TEX29, NLGN3, CPXM1, SEC14L3, CAPN1, DNAJC27, EHMT1, NAMPT, PLS3, ZNF678, SETD2, OTUD3, TRIM58, EYA4, OSBPL5, HPS1, USP33, BCL9L, MORF4L2, MRTFB, LEMD2, GPATCH2, GORAB, POGZ, FN1, NRM, RAPGEF1, FAM9C, AK8, CCSER1, XPO1, ADGRD1, CRKL, TRMT112, SUFU, CALHM3, PIK3R1, COL6A3, CEMIP, GORASP1, PACC1, NPR2, XG, STX1B, PCDHGA8, JAM3, IFRD1, NPAT, LRP11, NRN1, TFR2, DEF8, DNAH10, NSMCE3, POMGNT1, CHD2, KCNJ14, ZNF33A, EXOC8, KRT31, LSM4, TCF19, TMOD1, PGBD5, CMTR2, SCAF4, URB1, ANXA10, CROCC, RFX3, PPA2, ADAM28, ADAMTS13, SUPT6H, CGN, NAAA, ZNF282, SETDB1, KIF17, DNAJC24, WDR20, DVL2, PDE6C, SLFN5, ALPK2, SREK1, SCO1, KCNMB3, DGKQ, CFHR5, EPB41L1, CYP3A7, ERCC3, TEX2, STPG4, RABL2A, VPS36, SEC14L5, KDM7A, MLLT6, BRCA2, KCTD7, LILRA4, YY1, BRWD1, LRRC4, GPR12, TM9SF4, TENT5C, NR2C1, PRSS55, SGCD, ADAM29, SLC1A2, IL17RE, ZC3H10, PLEKHG4B, CYB5R4, GPR55, KIAA1210, RAG1, RNF213, HNRNPA3, PRDM2, AAK1, KCNT1, ZBTB7C, CLDN14, PRKG2, SLC30A8, SLC6A15, NPTX1, HDDC3, HDGFL2, EIF4EBP2, EPB41L5, MED18, COL13A1, WRNIP1, ART1, ASH2L, RGL1, DENND4A, ZAR1, ZNF28, FAM149B1, ATP6V1E1, MUC5B, EIF2S3, CXCL5, TMC1, ZNF780A, SAMD13, CEP350, TRHDE, DMXL2, ARHGEF5, FBXO6, SGPP1, INTS14, SLC6A8, WDR7, NR3C2, CREB3L2, PLEKHB2, RYR3, PER2, ADRA2A, MAP3K9, OR2Y1, EIF2S2, ACACA, APOBR, CDH6, IGSF9B, FHOD3, CACNA2D2, ARHGAP5, PCARE, MYEOV, SUMO3, NEB, UBE2G1, PRSS22, TEX13B, TXNIP, EME1, PCDHB6, GBP7, LTA, KCNS3, ENG, PIP5KL1, ADAMTSL3, STX16, KDM4A, MPP7, ITPR1, TRAF1, PHF11, ZNF804B, CSF1R, G6PC1, SHF, MTHFSD, TBX15, NDST1, SNX31, FRMD1, ANK3, GCM1, THNSL2, RAD51AP2, COQ8A, JMJD1C, AACS, TAL1, KANSL3, OSCP1, SNAPC5, RAPGEF5, PPP4R3C, CLEC2D, SLC6A7, PPP1R3B, VPS9D1, BPNT1, SLC35F1, AGPAT4, FBXO38, SYT17, DLG2, LRRC70, EHMT2, NDST4, NHS, CDH8, PPM1K, SMTN, MTMR9, ITCH, CHD6, ANO8, MKLN1, CRB2, MAD2L2, SLC44A1, HEATR5B, CPAMD8, WRAP73, ZNF449, KLHL29, FAM217A, PDHA2, SUPT5H, RTN4, CLCN6, ZNF236, CALN1, H1-5, IRF2BPL, NEFL, ANO2, VIPR2, SPATA31D1, MTERF4, FKBP4, KMT2C, CHRNA6, SOX10, ATP6V1B1, BRD10, SNRNP48, CALB1, SLC26A8, TWF1, SOX5, TNFRSF10D, HPX, USP3, IRS4, PRR23B, ABCA12, NLRP3, LRRIQ1, MYORG, HR, LAIR1, CAB39L, NCBP1, RGPD4, DGKE, LATS2, VPS53, SLAMF1, GABRG2, CEPT1, RHPN2, CCDC8, TMF1, TMEM129, GALM, ADAM11, HIP1, CARS1, BYSL, BMP8B, RAB34, ZBTB3, JADE1, RNF144A, ITGA2, CEL, GLCCI1, NUTM1, MAP7, HELQ, ANKRD30A, NCF2, ADAM19, CNNM3, CRTC2, SEMA5A, PLCXD3, KDM5B, EIF4G1, MYO5A, PIK3R6, HJURP, CD55, HOXB2, RSL1D1, DNMT3B, AMOT, TSHR, CEP170, SOAT1, STRADB, UXS1, FLNC, CYP51A1, DOCK5, OR5I1, RFT1, U2AF1, LGALS9, SFMBT2, MPZL1, DDX20, TLR9, HDX, NXPE4, ESPNL, DNAH1, APOBEC3B, TDP1, MPPED2, FBXW7, MAP3K13, ATG14, MTSS1, CYTH1, PPP1R12B, SIGLEC7, OAS2, FCN3, EDARADD, CADM3, ADGRG6, PTRHD1, ERBB2, TMPRSS15, WNT9B, TBXT, HTR6, OPN1LW, AHCTF1, EGF, TRRAP, MAP2K7, POLR2A, ADCY5, CABP7, ARHGAP31, MMRN1, FRY, EIF1B, NOD2, VSIG10, PRAC2, CTNNA1, YTHDF3, ALDH9A1, DLC1, ZNF624, ZNF532, MMP10, IMPA1, HCN3, TG, SOFU1, IFNAR1, NRBF2, ZNF727, LRRC27, XAB2, ARHGEF7, NFAM1, DROSHA, ADGRF4, CCT8L2, APOBEC3G, SCN10A, TCTN1, RBM33, PCTP, SNX29, LUC7L2, TCHH, DNAH5, LRRC17, ADAM2, B4GALT6, INO80, FBXO31, RALGAPA2, AGAP2, PPP6R2, AP5Z1, NUP58, ADAMTS7, TGFBRAP1, KBTBD11, MYO16, DNAJC16, KSR2, MAPKAPK3, MFSD6, GRM4, FER1L5, GMCL2, ANGEL1, GALR1, LRATD1, CBY3, KIAA0319L, CIC, CDHR2, HOXC5, PSG9, CHMP6, TP53BP1, NFASC, SMU1, KIDINS220, CSMD3, ZNF430, IFT56, CNGA3, RAPGEF3, GTF3C2, YTHDF2, ZMPSTE24, ITGA6, GJB1, SH3PXD2A, ZNF608, UNC13D, ANKRD52, GAGE2E, PHTF1, DNAH12, PCDH9, RAD21L1, RBAK, EVC, SAMD9L, PDE4DIP, APPL1, ELMO1, CADPS, ABCA1, WDR17, MRPL58, BLMH, VWA5B1, CCDC167, RAD51B, AMH, TM9SF1, EIF3I, USP7, ZNF677, TTLL6, SIGLEC1, C5orf24, ANKRD33B, ARHGAP27, FAM32A, PWP2, OR6C1, YY1AP1, PEX2, MYCBP, INPP4A, TNR, LRRC37B, SYNM, HSF2, GPRASP1, SEC16A, RDM1, OPRK1, RCVRN, FLG2, HOOK3, LRCH2, DYNC1I2, HOXA7, SPATA31E1, OBSCN, EAF1, THUMPD2, EGFR, C2CD3, NELFA, CNOT12, NUMA1, WLS, GDF6, LDHA, SPATA2, PAPPA2, MEX3A, TIAM2, SYT13, NUMB
